Paper: PMC7846553
Source: Rummagene, which extracts columns of genes from supplementary tables. Genes are given as human symbols even where the study used another organism, and not in the table's order.

Column: 41598_2021_81704_MOESM1_ESM.docx-0-Genes_associated_to_chromatin_remodeling
Caption: in chromatin organization, we identify the same modifications found by Russo and colleagues19 (Table **S1**)  Supplementary Information
Genes (26): APOBEC3G, BHLHE22, CBX3, CHD1L, CHD3, CHD6, CHD7, CHD8, CHD9, DSC3, EAF2, EGR3, EZH1, EZH2, FOXQ1, FZD8, KDM4B, KRT5, L3MBTL1, NAP1L2, RASGRP1, SDC1, TOX, TOX3, UHRF1, WIF1
